Paper: PMC3608070
Gene lists read by software from the paper's tables and supplementary files (Rummagene). Names were converted to human gene symbols, whatever the organism studied; row order is not kept.

Column: 1297-9716-44-14.nxml--Unnamed_0
Caption: Proteins encoded by the three upregulated genes (CAPN6, GALA1 and MT**2**)  Specifications for IHC in formalin-fixed and paraffin-embedded sheep brain tissue and Western/dot blot antibody dilutionGene symbolCOL1A2COL3A1GALA1MTNR1BCAPN6MT2A
Genes (5): CAPN6 COL1A2 COL3A1 MT2A MTNR1B
